Paper: PMC7137446
Gene lists read by software from the paper's tables and supplementary files (Rummagene). Names were converted to human gene symbols, whatever the organism studied; row order is not kept.

Column: 13148_2020_837_MOESM3_ESM.docx-2-23_Hypo-Over
Caption: types (Fig. 1a) but not by gender or between RA and HC (supplementary Figure **S2**)  Additional file 3: Supplementary methods and results
Genes (9): KCNA3, CTLA4, HELB, IL2RA, GPRIN3, IFITM1, TENT5C, IGFL2, FBXO32

Column: 13148_2020_837_MOESM3_ESM.docx-2-23_Hypo-Over_1
Caption: types (Fig. 1a) but not by gender or between RA and HC (supplementary Figure **S2**)  Additional file 3: Supplementary methods and results
Genes (10): MICB, PCED1B, MTFP1, S1PR1, NCK2, PCGF5, SUCLG2, MAF, PSTPIP2, PSMA1

Column: 13148_2020_837_MOESM3_ESM.docx-2-31_Hypo-Under
Caption: types (Fig. 1a) but not by gender or between RA and HC (supplementary Figure **S2**)  Additional file 3: Supplementary methods and results
Genes (10): FBRSL1, DENND2D, CORO1A, FBXL16, BCL9L, CISH, GIMAP4, BCKDK, ENTPD4, B3GALT4

Column: 13148_2020_837_MOESM3_ESM.docx-2-31_Hypo-Under_1
Caption: types (Fig. 1a) but not by gender or between RA and HC (supplementary Figure **S2**)  Additional file 3: Supplementary methods and results
Genes (10): IFITM3, ITM2C, PIK3CD, NCOR2, PISD, PTPN6, IL10RA, GRK6, RIN3, IL16

Column: 13148_2020_837_MOESM3_ESM.docx-2-31_Hypo-Under_2
Caption: types (Fig. 1a) but not by gender or between RA and HC (supplementary Figure **S2**)  Additional file 3: Supplementary methods and results
Genes (11): SLC19A1, SLC1A5, SMAD3, STAT5A, UBR4, SH2B3, TMC6, ZDHHC18, TNFRSF8, ZC3H12A, TRIB1

Column: 13148_2020_837_MOESM3_ESM.docx-2-9_Hyper-Over
Caption: types (Fig. 1a) but not by gender or between RA and HC (supplementary Figure **S2**)  Additional file 3: Supplementary methods and results
Genes (8): AFF1, CD2AP, PELI1, PRDM1, ARIH1, PHTF2, CDC50B, HMGB1

Column: 13148_2020_837_MOESM3_ESM.docx-2-7_Hyper-Under
Caption: types (Fig. 1a) but not by gender or between RA and HC (supplementary Figure **S2**)  Additional file 3: Supplementary methods and results
Genes (7): SPIB, ATP6V1B2, KCTD13, IRF8, EOMES, HVCN1, TTYH3

Column: 13148_2020_837_MOESM2_ESM.xlsx-LIST1-DMRcate-Gene_Symbol
Caption: cytokines/chemokines and their receptors, STATs molecules and a few others (final gene list in **supplementary files**)  Additional file 2: Supplementary LIST-1(1 Excel sheet), Supplementary LIST-2 (1 Excel sheet), Supplementary LIST-3 (1 Excel sheet), Supplementary LIST-4: Full list of gene included in the STRING analysis for naïve CD4+T-cells. (1 Excel sheet)
Genes (184): SCUBE3, RSPO1, EOMES, CCRL2, ERMN, ITM2C, PRKCH, TRAF5, TP73, COPZ2, SFRP2, TMC8, ANXA8, ARHGAP45, ANK1, PCED1B, ITPK1, DENND2B, HIC1, TNFRSF1A, OCSTAMP, WDR37, TERT, IGIP, SLC29A1, RNF39, VENTX, GPSM3, GPR25, GSE1, BHMT, CACNG5, RCC1, WBP1L, HDAC4, USP6NL, LDAF1, RAD51C, LPIN1, SOX8, MPZL1, HS3ST3B1, LNPEP, FAM124B, CLU, NR4A2, DNAJC6, MAFF, KLF16, ERI2, HLA-F, ENTPD4, MRPS18B, S1PR1, STAT5A, TOX2, ZNF667, AHRR, BCL9L, BAALC, SUCLG2, RUNX3, FBXO39, SERPINB6, NBPF20, MED24, AP3B1, ZC3H12A, TMEM79, CUTA, KCNQ1, GRB7, ZNF577, KCNB1, MAST3, FOXF1, ARID5B, ITGB2, PSTPIP1, PTPRCAP, RASA3, MYO10, RPL23A, PSMB8, ITM2B, PAM, TNF, ITGAL, CTNND1, RBL1, ABAT, LBX2, SDK2, CALCOCO1, TRAM2, AKAP7, PSMA1, IFNGR2, MRFAP1, TAP1, THSD1, COL11A2, STK10, LPCAT1, RBM47, C1orf216, ZC3H12D, S100P, CLCN6, HNRNPF, GSDME, HORMAD2, SCGB1C1, FLI1, UBALD2, ADAM32, CHLSN, BCKDK, ZBTB18, ARHGEF2, BOLA2, HOXB3, LDLRAD4, CBX5, DUSP6, REC8, CLIC1, RPL13A, CACNA1I, CISH, HMX2, ARL11, IRF4, TRIM69, VMP1, HSD17B8, PDE2A, B3GALT4, DAXX, ANKRD11, C12orf57, KSR1, WNT3, SLITRK5, GPX6, FES, BCL11B, RPS18, PIK3CD, HPN, GALK2, SPON2, FMNL1, PTPRF, MLC1, BTBD19, HPCAL1, ZSCAN1, MCTP2, IFITM1, PTPN6, TMEM196, HLA-E, ANAPC16, IFT140, SLC1A5, CORO1B, SHH, AIM2, MEOX1, MAEA, GNGT2, PRRT1, GPRIN3, MAP3K8, PPP1R18, GNA12, TNIP2, EYA4, MLLT10, TLR9, ATP1B2, ARHGAP25, CLSTN1

Column: 13148_2020_837_MOESM2_ESM.xlsx-LIST2-Bmax-Long-Gene_Symbol
Genes (1065): GPIHBP1, SLC67A1, BCKDK, THUMPD3, LMNB1, SEC14L4, RIDA, TAFA1, MYG1, SLC16A3, PNOC, ASCC1, S1PR4, NKX6-3, COL18A1, MFAP5, SOX9, ADGRA1, ZNF267, PLPP3, DEPDC5, ENTPD4, LUC7L3, TNS1, CD101, POLR2E, MRAP2, PDE1B, DENND2B, SNRPB2, CALN1, TIAM2, AP1AR, TJAP1, THOC5, LONP1, KIAA0319L, DEFB136, RBM8A, TBC1D1, CASP4, HNRNPF, DNM1, DUSP26, CLSTN1, CYLD, LHX6, KCTD15, CYB561, MICOS10-NBL1, CAPN2, SLC22A11, ABI1, C10orf95, NAA25, RNF150, LSM14A, STK10, WBP4, HSD17B8, SESN3, NIBAN2, IL13, PSTPIP1, CYB5D2, CCDC88A, SCRT1, TET2, CLEC16A, AHRR, MAPKAP1, EZH2, CSNK1D, CST1, IRF8, PPP1R18, ST3GAL1, SMYD2, SLC4A1, BRD4, VDAC2, CSMD3, CCR3, SATB1, CRTC1, GABRA5, UPP1, PATE4, ZSCAN5B, CACNA1B, PISD, DFFA, TWF2, MRPS23, ZNF697, SNX9, ABAT, TMBIM1, NCOR2, SLC4A4, COMT, LRRC71, CHGA, OCSTAMP, ALG9, MBP, HES2, PATZ1, ZDHHC11, GSDME, GPX7, UBXN2A, GARIN5B, BATF, ZBED2, SLC1A5, ADAM19, PALMD, ZBTB39, POLR2B, LYPD6, ASIC5, SPTBN5, CACNA1H, SLC35F2, TAB2, ESRRA, MATCAP1, EFNA5, BMP2, DRC9, B3GALT4, TSNARE1, IL2RB, ST8SIA6, ZDHHC14, ZIC5, TMEM156, MAG, CCT7, PLPP1, ZBTB17, EDN2, CCDC85B, ITM2B, ZNF431, MVP, UBE2H, ATP6V1B2, ADGRB1, RAPGEF5, TNFRSF8, RBL1, CARNS1, PDE2A, ETV5, PCGF5, CD27, UBE2Z, KLF7, MUC2, UBR4, PGAP4, RIOX2, PRKCA, CTLA4, PROKR2, MAP9, MRGBP, CFAP410, PRL, SNX20, SLAIN2, ANKFN1, MMP11, BLCAP, SIPA1L2, TSPAN18, CALD1, LBH, PREX1, NPBWR1, FEM1B, SOX12, EYA3, C1QC, SNAPC5, MTFP1, KRI1, SBNO2, PRKD1, ATP10A, CCDC146, RBP1, NXN, RHBG, B4GALT3, MED18, AMER3, SCGB1C1, CCRL2, HSPA6, UBE2C, HLA-E, WDR82, OSBPL3, RPL4, DNAJC21, AEBP1, FAM107B, CCT8L2, STAT5A, MAP3K9, PREP, HECTD1, HOPX, HMGB1, CYB5R3, NCKAP5, CPNE5, ALG10, CEP128, KCNK1, SYCN, MOGAT2, DDX56, CD1D, TRMU, YAF2, TENT5C, CAPZB, GALNT8, BCL9L, MICALL2, GPRIN3, SLC39A13, S100A7A, ATAT1, PSMB9, LITAF, BTBD19, POLR2C, ZNF440, NSMF, UCP2, BCL11B, ADGRV1, ITGA11, HIVEP2, ACSL6, SNX29, TERT, USP2, HCST, GPX4, PIK3R2, SH3BP1, SPNS1, CHST1, RBM17, CBX6, CPNE6, RAD51C, LAIR1, ORAI3, CFLAR, AVEN, ANKRD33B, IRF2, HSD3B7, FYN, MUC5B, BCL2A1, DNAL1, ZNF521, CCDC88C, KCNA3, DNAH3, RFPL4B, SIPA1, MAPK13, ACAP3, TAP1, ECHDC2, SCMH1, GNPDA1, TRPC3, PARP3, ZFHX3, SPIB, TRAF1, ACSM6, ONECUT3, ZYX, SLC26A9, POU4F1, ADM, PCED1B, ANKRD46, PCBP3, MLKL, ZNRF1, KANSL1L, NEURL2, UNCX, MAPKAPK3, HTRA2, NAT2, NPAS2, PACS2, ST8SIA2, DDIT4, HPN, DHX16, DDX39B, SLC35H1, SLC45A2, SPOPL, CLXN, INSYN2A, NID2, XIRP1, SUCLG2, S1PR1, ATG16L2, DOCK9, HTR7, USP47, RGS17, IQGAP2, OLFM1, MOB2, GNGT2, KRTAP6-1, FOXP1, PDCD1LG2, ZBTB18, IFITM1, TRAF5, SEC61A2, TCF25, CORO2B, DLK2, MR1, TSPAN3, AQP3, SLC25A20, TRIM43, MCU, HAND2, FCSK, CREBL2, FASLG, PHF19, AHNAK2, PRRT1, ADAMTS2, KCNJ16, POLR3D, SACK1G, WWOX, GJA3, RYR1, LAPTM4B, KCNS3, HK1, CCL2, COL5A2, CAMTA1, RNF39, STMN3, TENM4, CRTC2, RASA3, PRDM12, KCNC4, ZNF141, DDHD1, VDAC3, PXYLP1, FCRL5, FAM194C, NRXN3, AIM2, TRIM8, TREX1, EHMT1, ZNF385B, FBRSL1, CELF4, FGD2, TCTA, P3H4, C1QTNF1, HAP1, GALM, NR4A2, PPP2R5A, SLC6A12, CYP4F12, HOXC12, ITPKA, EIF2D, CREM, NDUFC2-KCTD14, GDNF, RAP2A, IL18BP, SMIM1, PABIR1, MCHR1, AADAC, NAV2, DCSTAMP, CBFA2T3, VAX2, PPM1B, NCK2, ARHGEF1, ITGB2, EFCAB12, CLN8, MICB, KLHL25, SSTR5, SFRP2, HAVCR1, PSD2, DENND2A, ANK1, PGS1, TRIB1, KSR1, WNT11, PTPRF, ELOB, GATD3, NATD1, PSPN, MFRP, SLC2A4RG, BIVM, EEIG1, ZAP70, CDKAL1, NBPF9, CDKN2C, GPSM3, TRIM14, SLC35F6, CENATAC, SAMD10, PDE7B, CUEDC1, LYL1, PPP2R2A, MLC1, SMOC1, HIC1, STAT5B, DGKH, MROH7, RBPJ, POGZ, SIRPA, RAB43, RASAL1, SMIM20, CLASP2, HMX2, KLF16, SUB1, LPCAT1, ZFP36L2, EHD1, NR3C1, ARID1B, DNAJC6, RCAN1, SYNRG, ALDH1A3, CHRM1, ENDOG, RBFOX3, APEH, SHISA9, COL6A3, RBP3, DLGAP2, NDRG1, CCN1, EHD3, NCR3, PSMC5, SLF1, GIMAP4, ATP5F1D, CCDC157, FLOT2, FCMR, PMF1-BGLAP, BCAR3, SH3BP2, MTHFD2, KCNT1, THSD1, SKI, FCHSD1, IYD, COL9A3, ALPP, AUH, ABHD17A, SLC20A2, ZNF789, TRIM39, TACSTD2, PPL, COL11A2, PPP1R15A, TTYH3, IL16, MESP2, TRIM54, CDH5, RPS6KL1, AIG1, CORO1A, XRN1, UBALD2, GALNT1, SLAMF1, CD2AP, JARID2, KCNK17, ZFP64, NOL4L, CD5, MORC3, EGLN2, MOV10L1, CYP2F1, TMEM163, SLC14A2, ARHGEF16, FGFBP1, KCTD19, GTPBP2, ZFAT, VILL, ADGRF1, ADAMTS17, SERAC1, PCDHGA5, HLF, BTF3, DDX43, SYNGAP1, TXNDC15, CRAMP1, TPD52L3, TRIM68, RASGRF1, CYC1, TEKT4, ARVCF, PLSCR3, CREB5, EHMT2, PSMB10, DNMT3B, NXNL1, RMI2, ARHGEF2, KRAS, RAB40B, ZNF608, TBC1D5, CDC50B, TNFAIP8, CYCS, NCAPH, OR2V1, USP49, TAF10, ADGRD1, CDH23, WEE1, CPEB3, ZNF598, CYP3A43, SPZ1, DLL1, WNT3, GDI2, C7orf33, HVCN1, ANKRD11, GNAL, HAO1, CUTA, DES, PAX8, ITM2C, RCC1, HS6ST1, STAM, DCPS, IGFL2, TMOD3, KCNK9, CENPA, DEAF1, AKAP1, MSGN1, GPR25, ZDHHC18, DNAJA4, ZBTB7B, RAPGEF1, PITX2, ARSG, SLITRK3, KIF21B, GRK2, RUNX3, NOP14, C9orf72, BAIAP2, ALX1, IL12RB1, RUVBL1, HELB, RP1L1, ARHGAP25, PSMB8, ZBTB40, PRDM13, SH3BP4, NTRK1, LPIN1, C14orf93, ZBTB22, C5AR2, OTOS, CDC42EP3, UNC5B, FANCC, ELMO2, VIT, CCDC57, TRIM69, EPHA10, IRF4, TRPT1, SPG11, CD160, SH2D2A, C3orf22, ARHGAP10, PDE4DIP, IKBKE, GNG7, PRDM1, TTC27, INS-IGF2, BLK, KRTAP4-3, PLEKHG1, ANKRD30BL, DENND2D, ANXA6, PLXNA1, USP20, NOSTRIN, UBTD2, FAM20C, SLC25A35, CD4, IRF2BPL, HERPUD2, MAML3, IL17REL, ZC3H12D, CCDC150, BDKRB1, PPP1R17, LRCH1, ITPR3, PURG, OAZ1, TNFSF4, GUK1, PROX1, EN1, USP48, TSPAN1, APLNR, ARHGEF12, NKD1, BDH2, DUSP10, MT1A, ZBTB4, CASZ1, HROB, ST7, SYT7, USP6NL, ORMDL3, TXNRD1, AGFG2, PPP2R5C, ADAM33, SLC8B1, UCMA, ZNF512, POLD4, SDHAF3, ST8SIA4, MFGE8, PLAT, LHX2, ABCA4, ARHGAP45, GALK2, DNAH1, IKZF2, MBOAT2, NDUFV1, CLU, RIPPLY3, PLAG1, IRX1, SMAD6, SHH, FBXO32, ADGRB3, NAB1, PPP1R35, CD68, CHRNA4, C14orf180, CTSG, PSMA1, USP36, FBXL20, OTUD7A, GGA3, FANCA, TLR9, PLAU, CDK6, POMC, TUBB1, PLIN1, DCT, EPHX1, TNF, MFSD12, FERD3L, CHLSN, SH2B2, ADTRP, RGMB, LIAS, PSTPIP2, SPOCK2, ANGPT1, BIRC6, IFT140, CELF1, HIPK3, CLUH, KCND3, TRAK1, SOFU1, POLR1B, CISH, MFSD11, SOX6, PIP5K1A, MIDEAS, RAP1B, OR1J1, WLS, SEPTIN9, SH3PXD2B, TCF7, MYO10, SCN5A, PIK3CD, CCR7, ERMN, SFXN1, GBE1, LAT, WWC2, CYP8B1, AKT1, GIMAP7, LMF2, ZBTB25, TNFSF14, CETN1, EDEM1, PHTF2, ILKAP, TFEB, TNFRSF1B, PRKCB, BARX2, ADPRHL1, SLIT2, SPRR2D, RPS18, RHOD, SLC35D4, PAM, SERPINB6, MCAM, ACOT7, SLC22A2, PLEKHG6, MRPS12, TULP4, ZMYND8, RELL1, TLE1, FBXL16, FGF2, CEP63, TMEM179B, FAM91A1, TMC6, EPHB6, HOMER2, RPL8, CD300A, RASGRP1, GLMP, IFNGR2, DCBLD1, PRKACG, ABCF1, IL2RA, RERE, SMAD3, DMTN, ARIH1, ARHGAP9, KCNC1, KCNG2, POMGNT2, RFTN1, RAB11FIP5, IGFBP2, SH2B3, CDH24, PLA2G4D, PYGO1, MED15, ARHGDIA, PTPRJ, MYCBPAP, AKIRIN2, CACNA1I, SPP1, ATXN7L1, GALNT9, FHAD1, PTPRCAP, TNFSF10, CXCR5, MC1R, NPY4R, B3GNT3, RIN3, KRTAP6-2, KIF26B, IRX4, ARPC2, IFITM3, EFR3A, PTPN6, GRID2, DAD1, ISG15, S100P, OR2V2, MEOX1, KIFC3, XIRP2, TSSC4, NR2E1, PXN, DCAF5, HDAC4, STARD13, DLEC1, SMCHD1, PROSER2, MYO1B, LRRFIP1, TCP10L, ADARB2, PCYT1A, SERPINA1, GSC, FOXF1, PSMB1, NUP85, MAFF, SEC14L1, EMCN, DAXX, HOXA4, ATP2B2, ZC3H12A, KRTAP4-8, TUB, SLC51A, TMEM196, RHOF, DHRS13, SLC12A7, RNASEH2C, GPS2, C1orf216, GPX6, LASP1, WDR47, ERGIC1, NRN1, MAF, NMT2, GSE1, IL1R2, MPG, HABP4, SIT1, GLRX3, CCDC6, GRK6, RGS20, C7orf25, TNIP2, ABLIM1, TMEM229B, SLCO3A1, SLITRK5, TNS3, SERPINA4, KCNJ4, DNAAF10, ANKRD34A, HCAR1, LNPEP, ZNF217, KLF6, RRP36, MAP3K14, IL10RA, MRPL37, WWTR1, FURIN, AFF1, PRPS1L1, SDK2, RNF17, FAAP20, PRR19, SALL3, DDAH2, TCIRG1, RILP, NEDD4L, SEC22C, EML3, KRT78, OR6X1, HPCAL1, AKAP7, SETD3, LY9, SHOX2, NFIX, KCNN4, PIM1, DIXDC1, MARCHF10, GRM4, KLF2, FCAR, IL31, BICRA, UTRN, KYNU, TAGAP, TPK1, PGM3, CTNND1, SHC4, TGFA, GLRX, WDR97, ZNF716, F11R, SYT8, XPR1, SLC34A1, MYOC, RHOT2, TPRA1, SLC6A2, ITGAL, FRG1, RPF1, CACUL1, PBX2, RFLNA, ABI3, CNTN4, TRAPPC6B, INPP5D, CENPM, CACNA1C, FREY1, TMEM204, PELI1, NRP2, PIK3IP1, SFTPD, B3GALT2, CSGALNACT1, HTRA3, RHO, STING1, FRAT1, POLK, RPL36, PIP4K2A, EOMES, WSB1, PLEKHA7, KCTD13, FBXW4, PPP1R11, BRD3, MAZ, CCDC174, P4HA2, GARIN2, APOM, HPSE, GSC2, C4BPA, TTBK1, SELENOT, SREK1, SPI1, SLC19A1, TRAPPC13, RASSF5, ECE1

Column: 13148_2020_837_MOESM2_ESM.xlsx-LIST3-Bmax-Short-Gene_Symbol
Genes (317): ZFAT, YAF2, TRIM69, GALM, SELENOT, MARCHF10, CENPM, ADARB2, HIC1, CACUL1, PRDM1, THUMPD3, AGFG2, SMAD3, INS-IGF2, ACOT7, PCBP3, TRAF5, NPAS2, ZDHHC18, WWTR1, IRF2, CCN1, ITM2C, HAVCR1, ANKRD11, SLC19A1, PTPRCAP, UBR4, MAFF, TMEM179B, FBRSL1, AFF1, C7orf25, ARHGEF12, KCNK9, PIK3CD, MAG, S1PR1, HMX2, SETD3, ERGIC1, PIP4K2A, EHD1, PCYT1A, MCU, FOXF1, MR1, LAT, IL10RA, TRPC3, IRF2BPL, TERT, TNF, UTRN, FBXO32, GARIN2, SMIM20, OAZ1, SUCLG2, RNF17, SLC67A1, SPIB, PRKACG, BCAR3, UBALD2, GJA3, TET2, RBM8A, GSC, SPOPL, TBC1D1, TTYH3, IFITM1, IL2RB, PELI1, LASP1, IKZF2, TRAF1, CISH, ZBED2, PSMB9, PLAT, DENND2B, NCK2, EFR3A, IL16, PLEKHA7, LPCAT1, ADAM19, SATB1, SEC61A2, PREP, CD2AP, KLF7, KIFC3, GDI2, BAIAP2, HPCAL1, KSR1, MAPK13, CFLAR, ZC3H12A, SCMH1, USP47, SH2B3, KCNA3, PHF19, PISD, PTPN6, DGKH, SLC1A5, HECTD1, ITGB2, TMEM163, ZBTB18, LAIR1, PPP1R11, COL11A2, DNAH1, GNPDA1, CYP4F12, XPR1, USP48, AIM2, DCSTAMP, MAP3K9, USP36, POLR2C, SKI, CHGA, TACSTD2, MTFP1, GALK2, IFNGR2, TGFA, MRPS23, SLAIN2, UBE2H, CUTA, PSMA1, RCC1, MATCAP1, GIMAP7, ST8SIA6, PDE7B, ANKRD46, RGS17, PPP2R5A, PLEKHG6, ALPP, TMC6, TNIP2, PBX2, ATP6V1B2, MAP3K14, PGS1, HOXA4, CDKN2C, PIP5K1A, C4BPA, CCDC157, ARIH1, MFAP5, ZC3H12D, GDNF, JARID2, DUSP10, OCSTAMP, BCKDK, HS6ST1, SLAMF1, CYB561, SLC35D4, HMGB1, B3GALT4, CALD1, ORMDL3, CCR3, NR3C1, IGFL2, EOMES, FBXL20, CHLSN, DNAL1, NAA25, IRF4, HIVEP2, DNMT3B, TAGAP, SLC35H1, SBNO2, DENND2D, DCBLD1, TNFRSF8, ANK1, EGLN2, MAF, CCT7, TMEM156, FLOT2, FCSK, TENT5C, ST8SIA4, AMER3, TULP4, CCDC146, IFITM3, RAPGEF1, BCL11B, OR2V1, NEURL2, HELB, MICB, SLF1, NKX6-3, EHMT2, CTNND1, AKIRIN2, ARHGAP45, LITAF, RMI2, GRK6, ZFP36L2, EHMT1, CACNA1I, GPR25, RBP1, ZNF217, CYB5D2, USP6NL, TMEM204, AKAP7, CLASP2, IRF8, CAPN2, STAT5A, CELF1, SLC34A1, SFXN1, ARSG, PLAU, WNT3, HPN, HCST, ARID1B, IL2RA, HDAC4, VDAC2, MED18, DDX43, S100P, EML3, PCGF5, SH2D2A, KRTAP4-8, SMAD6, NOP14, RUNX3, SSTR5, PCED1B, SERPINB6, LRCH1, XRN1, BCL2A1, CORO1A, TRIM14, NCOR2, MYCBPAP, RYR1, GPX6, BICRA, ERMN, SHH, GIMAP4, LUC7L3, PHTF2, KCTD13, MEOX1, HVCN1, PAM, B3GNT3, BCL9L, ZNRF1, FBXL16, SPOCK2, CD160, CCDC174, LNPEP, SLITRK3, CDC50B, KCTD19, TAB2, SIT1, STAT5B, HOPX, HNRNPF, SPNS1, ITGAL, RIN3, CTLA4, TAP1, ENTPD4, ZBTB17, TRIB1, HLA-E, SAMD10, KRAS, PDCD1LG2, RPS18, PSTPIP2, HAO1, TBC1D5, COL5A2, SMYD2, GNGT2, GPRIN3

Column: 13148_2020_837_MOESM2_ESM.xlsx-LIST4-String-Gene_Symbol
Genes (341): SMYD2, IL16, PLAU, CENPM, AGFG2, TACSTD2, MAG, ERMN, TGFBR2, RBP1, CAPN2, SMAD6, RPS18, KIFC3, RCC1, TMEM179B, ZBTB18, MAP3K14, ARID1B, SLAIN2, PDCD1LG2, STAT5A, GARIN2, CISH, HIC1, ITM2C, AMER3, NPAS2, IFNGR2, PCBP3, SLITRK3, SPNS1, ERGIC1, WNT3, CACNA1I, DNMT3B, GPX6, TAGAP, SELL, CELF1, IL21, KRTAP4-8, SMIM20, TNFSF10, IKZF2, CCR3, TMEM204, ATP6V1B2, LPCAT1, HVCN1, FBXL20, PSTPIP2, CHGA, PBX2, MR1, AKIRIN2, MED18, ZBED2, MEOX1, LASP1, CORO1A, PPP1R11, HAO1, YAF2, ENTPD4, PELI1, ZDHHC18, MARCHF10, SLF1, KCTD19, MCU, CCN1, TMC6, HOPX, RAPGEF1, JARID2, PSMB9, HELB, GIMAP7, PHTF2, FCSK, STAT3, RGS17, ZNF217, UBE2H, MAPK13, MICB, ARSG, LAIR1, PDE7B, SSTR5, DCSTAMP, PRKACG, TERT, SLC67A1, CD2AP, TGFA, NOP14, IL25, WWTR1, VDAC2, ITGB2, SFXN1, SLC35D4, RMI2, DCBLD1, IL6, ITGAL, TRIM14, B3GALT4, ARHGAP45, SCMH1, PHF19, LNPEP, MAF, ARHGEF12, SKI, SPOPL, GPR25, DDX43, GDI2, HS6ST1, PISD, PIP4K2A, USP47, IGFL2, UTRN, USP48, TTYH3, CLASP2, RIN3, DGKH, SBNO2, SUCLG2, DENND2B, TNF, KSR1, GIMAP4, MATCAP1, EHMT1, SLC19A1, LAT, ZC3H12D, LRCH1, LUC7L3, FOXF1, PTPN6, S100P, HPCAL1, PLAT, CDC50B, PAM, STAT2, MAP3K9, RUNX3, SETD3, XRN1, GJA3, ANK1, HMX2, ANKRD46, FBXO32, CHLSN, SELENOT, GPRIN3, GNGT2, C4BPA, TRIM69, SH2B3, KCTD13, NKX6-3, CYB561, FBXL16, IL17RA, INS-IGF2, TMEM163, TRIB1, HCST, IRF7, ADAM19, PTPRCAP, GALM, SH2D2A, IRF4, TAP1, MTFP1, ZBTB17, FLOT2, HAVCR1, CYB5D2, HIVEP2, EFR3A, CD160, RBM8A, COL11A2, ST8SIA6, TRAF5, SMAD3, EHD1, PLEKHG6, EGLN2, HDAC4, CFLAR, CTNND1, EOMES, IL1RN, NCOR2, HNRNPF, TGFBR3, IRF2, COL5A2, GSC, PIK3CD, IL1R2, GALK2, SPOCK2, IL15RA, SHH, IRF8, TAB2, TET2, BAIAP2, BICRA, DUSP10, LITAF, DNAL1, IL2RA, HLA-E, ZC3H12A, KCNK9, SLC35H1, SLAMF1, PRDM1, CUTA, ZFP36L2, KLF7, IL1R1, NAA25, ZNRF1, KRAS, USP6NL, AKAP7, RNF17, C7orf25, HMGB1, PCGF5, OAZ1, BCKDK, IFITM1, ST8SIA4, PGS1, TNFRSF1B, MYCBPAP, SATB1, CDKN2C, AIM2, SAMD10, TBC1D1, BCL9L, SLC34A1, BCL2A1, DENND2D, TRAF1, CCDC157, FBRSL1, GRK6, CALD1, SEC61A2, CYP4F12, MRPS23, IL21R, ADARB2, PPP2R5A, PREP, TNIP2, MAFF, OR2V1, ZFAT, ARIH1, UBALD2, CD4, UBR4, JAK1, HOXA4, ORMDL3, OCSTAMP, TBC1D5, SIT1, NCK2, TNFRSF8, ACOT7, XPR1, CTLA4, ANKRD11, EHMT2, SERPINB6, IL2RB, ALPP, PSMA1, STAT5B, CCDC146, CCDC174, NEURL2, IFITM3, BCAR3, NR3C1, USP36, IRF1, S1PR1, IL17D, IGF1R, TULP4, EML3, CCT7, SPIB, AFF1, HPN, SLC1A5, RYR1, BCL11B, POLR2C, IL10RA, CACUL1, TENT5C, PCED1B, PLEKHA7, HECTD1, TMEM156, THUMPD3, IL12RB1, PIP5K1A, MFAP5, GDNF, KCNA3, TRPC3, IRF2BPL, GNPDA1, IL6R, PCYT1A, DNAH1, B3GNT3
